Gene lists read by software from the paper's tables and supplementary files (Rummagene). Names were converted to human gene symbols, whatever the organism studied; row order is not kept.

Genes (24): SMARCA4, KAT2B, CREB1, SP1, GATA1, HDAC2, ELK1, SAP30, MXI1, GTF2F1, HDAC1, CHD1, TBP, RBBP5, SIRT6, TAF7, MAZ, RCOR1, CTCF, USF1, HDAC6, SP2, SETDB1, ATF1
Column: gkt1294.pdf-2-Intergenic_FOSL1

Paper: PMC3950692
